Paper: PMC6555270
Source: Rummagene, which extracts columns of genes from supplementary tables. Genes are given as human symbols even where the study used another organism, and not in the table's order.

Column: Table_1.DOC-4-No
Caption: of Agricultural Sciences. The CS herb was cleaned, dried, and cut into small pieces. **Supplementary Figure 1**  Click here for additional data file
Genes (9): ATP5PF, F10, F11, F2, F3, F5, F7, F8, F9
